Paper: PMC12492380 (part 1 of 2)
Source: Rummagene, which extracts columns of genes from supplementary tables. Genes are given as human symbols even where the study used another organism, and not in the table's order.

Column: ijmsv22p4085s2.xlsx-Table_S9-Supplementary_Table_9_Differentially_mRNAs_in_comparison_HepG2-shCHAF1B_vs_HepG2-scramble
Genes (2003): RIPPLY3 MAP1A ROBO4 PDLIM7 CLDN14 ADAMTS9 TMEM165 HK1 DUSP9 HARS1 TRANK1 TENT5B NRL NDC80 PALMD PRR5L SPMIP3 CCNO SMPDL3B DRC12 PON2 APOA4 PACS1 ARL11 HES2 PAM ACSM2A INHBE CST1 CEP95 ZNF496 TBXA2R ANTXR2 SLC66A3 CD9 FGA GDA JCAD HOXD4 SERPINF2 YARS1 GLUD1 CELSR1 HPR FHAD1 PLP1 PRR22 MAGEA3 TOR3A NYNRIN FUT1 NFE2L3 PHYH SLCO4C1 CDH16 TMOD1 OSTF1 DNAJB1 NEURL1B SCN1A A4GALT NADK2 MYBPH SAMD11 LAIR1 GLIPR2 LY6D EPS8L3 PNP ACSM3 SPATA12 RASAL3 SLC7A7 HLA-DPB1 PDLIM5 OBP2A P2RX7 EPB41L1 PRSS55 CD5 SLC34A2 CPNE7 UGT1A9 HUNK SEL1L3 NNMT GPR20 WNT9B APOBR NR2F6 DUSP5 RIPK3 IGFALS KCNJ11 PCYT1B CES3 GATA4 FBXO41 SLC39A8 SHROOM1 ADGRE1 RASGRP2 ANO2 TSPAN1 ITIH1 TOX3 BLACAT1 SOWAHB MID1IP1 CSF3R CHD9NB ZNF331 P2RY4 B3GNT5 DAPK1 CABLES2 C20orf96 TRIM72 CD63 IL32 OBSCN NRP1 TMEM40 NKPD1 PBX4 PNMA5 TFF3 MPZL2 FAM20A PLK2 CORO2B ELFN1 SLIRP ADH1C SLC6A13 STX1B H3C10 PDE4D NXPE3 HRCT1 LAPTM5 PON3 CYP2S1 OXER1 TMT1B INO80C KANK1 MCEMP1 AK5 DYNLL1 KCNK3 CARD6 CD177 CBS APOD MUC20 KIF1A HAAO LCN2 VASN ONECUT1 SPINT1 APOL2 NXPH3 GPR3 COL26A1 S100A6 SDR39U1 EFNA1 COL6A2 CTSE DLX1 SFI1 GUCA2A EGR1 FZD5 CYP21A2 TEF NTSR1 HDAC9 CERS5 ADAM9 GAS2 PRRC2B TSPAN32 AKR1E2 LGALS9 CCL22 ERF MAGEA6 LIMS2 HRH2 TAGLN3 RAP1GAP2 TESK2 LGALS3 SLC6A19 ANKRD42 KLK1 S100A9 PTPN7 PER1 DDT ABCA13 ATP6V0D1 MMP11 KCNK6 PIAS3 ADH4 CRKL HOXD1 MGST3 BRICD5 PER2 RUMY1 EDN1 PAQR5 SYNPO KRT12 TFPI2 COL18A1 EYS KCNQ2 DBN1 RHOC N4BP2 KCND3 BFSP1 IFI27L2 NR1H4 COL9A3 RYR2 EPHB2 RAMP2 SLAMF9 VSX1 PDE2A B4GALNT2 GNA12 BRCA1 CDC42EP1 RABL2B SOX4 MROH8 FABP6 TMC8 MPP1 RBP2 KNDC1 SRXN1 NFIL3 TNFSF15 EPN3 TKFC PPP1R1B PCOLCE2 CD58 MEAK7 ADAP2 CABYR CEMIP GPR31 SASH3 PLCD3 LIF SLC29A4 SELENOK CFAP263 IRS1 TNNI3 GRIN1 ACOT9 LDAF1 AP1S1 NPIPA6 PTGIR VSIG4 GJC3 PKM ZBED3 BCL6 MVB12B ZFPM1 FETUB NLRP7 GFAP KCNC4 SPINK1 TSPAN15 DMKN ADAM19 DES SEC31B RPS27L CKMT1B RARRES2 MYBPHL MASP1 CCNJL ADCY7 USP18 FAM222B SLC30A7 ADCY9 DCUN1D3 MXRA7 MLLT11 HAS3 RND2 KLF9 OTUB2 CALM1 MNX1 MCTP1 KRT74 EHD2 GFRA3 ZFX PIGR TOM1L2 SLFN5 QPCT CYP17A1 IZUMO1R SERPINB2 RAB31 OPTN RALB MYO7B TRNP1 MILR1 CCDC87 RNF144A MTG1 MAPK11 FAT4 INHBB IL1RAP ATRNL1 GFI1 INPP1 LRRTM4 SYNE3 TLE1 CKAP2L GJB5 CEBPB PARD3B LAMTOR5 MEGF6 CHMP4B CBARP TIE1 RRAGD CSKMT ETS1 SPN SOX18 AKR1B10 PRRG2 F2RL1 EZH2 AXIN1 ABCC8 PASD1 SOCS3 EEF1A2 PDE9A SEMA5A ERMAP A1CF TPM4 CYP8B1 CAPN11 PKIB GRHL1 FGG PLEKHA7 VSIR SMIM9 MSH5 FABP1 SIGLEC9 ULK4 AGXT CPN1 GOLGA7B CDA TM4SF1 HOMER2 IQGAP3 NBDY FPR3 SLC61A1 MEI1 GPR132 MTHFS CRTC3 MYO1F LMAN1 AKR1D1 MSX1 NODAL IL11 LTB COL27A1 DHCR24 MUC2 CEACAM1 SP140 ELOVL1 SLC2A9 PLD6 HLF CLIC1 HGFAC SLC4A3 POGLUT2 DLK1 BHMT2 MANF RBIS MUC5AC ITGA10 CDT1 HEXD SRL NUDT3 GADD45B ORM1 EOMES ANXA6 C9orf78 S100A2 TFF2 P2RX5 TBL1X TUBE1 MYEOV GPR17 DRC7 AVPR2 EDARADD PALD1 DLX3 H2BC12 OCIAD2 PLPP2 DTNA ZNF319 CASS4 COL5A1 ATP6V1G1 DYNLT3 DGKG TFF1 TMEM255B SLC4A1 NUPR1 CCDC9B TRIM21 MSLN C8A IL18 SPTLC3 IYD CLDN15 DGKA THEMIS2 CRLF1 TIMP2 RYR1 TFDP2 ARF4 DEPP1 APOH PAEP HMX3 OXCT2 PRDM9 ZNF710 GRHL3 MYH6 KCNK15 CDC20 ZNF853 SLC19A1 ABRACL TMEM63C SGPP1 MAPRE3 ADGRD1 CDR2L DUOXA1 YKT6 CD93 SLC39A5 ATG16L1 AP1S3 B3GNT7 TWSG1 CASKIN1 IL2RB CTHRC1 CXCL5 PPM1L MYO1A SSTR5 CXCL2 ERVH48-1 ZCCHC2 SLC7A6 NR3C1 BNIP3 PCDH1 SLC51B ZBTB12 PHLDA2 SUN2 OAS2 ZFP41 CD8B MTHFD2 AHNAK2 FRMD3 DENND3 KRT37 MAGEC2 CES5A ATL3 PATZ1 RASSF2 DKK4 GAL3ST4 LIMCH1 CLDN1 REXO5 SLC6A9 FNDC11 SSBP1 TTC9 PJA1 CD3E PDLIM4 CARS1 TRIB3 TFAP4 CREB3L3 ITGBL1 KLF15 ADAMTS16 TTR MAGEA4 ARHGEF10L HLA-DRB5 PTPRT LCTL CBX4 RAI1 VCL PSMB1 FUT8 SLC7A5 C1QTNF1 IRX3 ZCCHC8 LTBP1 INPP5J MICAL2 PDCD1 GDAP1L1 ZC3H12D PCSK9 SBSN VEGFA PCIF1 PPP1R18 NEB PLAC8 MAGEB6B UNC13A PRXL2A FOLR3 PEG10 HR CDKN1A KCNH2 NSD2 C2orf72 SFN COL4A1 SKI HECTD3 AKNA ITIH5 SPNS2 S100A10 GGT5 PTCH1 FIBCD1 ZNF512B RXRA CYB561 KIAA0040 PPIC EXOC3L4 TCN2 KLK6 CAP1 RAB7B DUSP16 KANK4 ADAMTSL5 PBX1 UGT1A1 SERPINA6 RPP25 DCAF8L2 FSTL4 PHEX B4GALNT4 SPRED3 CATSPER1 RAPSN ANGPTL8 KMT5C PPP1R14D ADH6 SLC9A7 PKMYT1 SERPINA5 NCF4 CILP SV2A PROSER2 EGFLAM PTP4A1 NEXN TIMP3 UGT1A6 PLA2G2D S100A14 HSPA1A RCOR2 F7 NABP1 ADAM23 C1S EMP3 GSDME ST6GALNAC1 TRIM54 DAB2 C4B CADM4 LGALS1 RHBG AOC3 GLRX ERN1 SYT15 RAPGEF3 ATP2A3 DYNLT1 MUC13 NOP9 PHC1 EREG KRT7 GCNT3 MUC5B MISP TNFSF9 OVOL1 MARS1 TMEM8B F12 PRELID3A CHI3L1 MNT MYLK2 LRRN4 KISS1R SFRP4 PLA2G2A SERPINB8 NAV3 TUBA4B LEAP2 CACNA2D4 MST1 SDC2 PGLYRP2 NCALD DNAH10 ANXA2R AREG LRTM2 LINGO1 SOCS2 HAP1 TAFA5 ZNF48 DNAH3 SDC3 EGFL7 LOC101059915 ITGAV FLNA CLRN3 BTG1 ACP7 CPNE6 CACNA1G NDUFB3 LRRC75B NOS2 MT1A MS4A15 DUSP4 MAMDC4 GOLGA8B TSPO2 TXNDC12 RAB3A PHKA2 EPO CYP3A7 CTH GPT2 CLDN6 IGSF3 CLTB C12orf75 FRMD4A HPSE AVPI1 SLC4A11 PLA2G4D PSAT1 ALDH1L1 PTGS1 MUTYH BHMT CAPN8 KRT6B ALPK2 PNPLA3 LRIG1 COL6A3 FADS3 NLRP2 CALY TECTB DRC10 LAIR2 RAB25 CDC42EP5 NLRP12 SYTL2 SNORC SLC34A3 CD82 TMEM121 CTSL CD300C SQOR TREML2 BSN SLC6A6 NPIPA1 CD14 CD81 PDPK1 AXL DAZAP2 GNG12 SYT13 PGC CD244 AJUBA PRKAB2 FSCN2 SP6 SOAT2 KIF22 L1CAM MAPK8IP3 RGS9 ITPR3 C8B IGFBP1 RARG ABLIM3 TREH SDCBP2 PITPNC1 BRD3 ESRP1 ABCA4 GPR137B C4A PLLP MLPH HSPA1B ITGA3 SH3RF1 APBB1 SNN SDK2 ENKUR POU2AF3 CDKN2A NPAS1 ACSBG1 HSPA12A ASB2 SLC22A7 CDO1 SGCB SNRPN DDIT3 LY96 CALHM2 MCM2 RAC2 FMN1 RBMS2 DGKB GNA15 MAGEB2 ELAPOR1 TIMP1 RAD54L MMP3 ATP6V0E1 LAYN CCBE1 CNN2 CREB5 GIP LAMA3 VENTX SLC1A5 DUSP13B ZNF276 RHOD MATK RIMBP2 ACVRL1 ASCL5 IGFBP7 SFXN3 TPRG1L ONECUT3 SLA2 SYP TSC22D3 ECM1 HNF4A SMAD6 IGFBP2 FOLR1 RASSF1 GPSM3 RELN CA5A CD4 RAB3B COLGALT2 BPIFA2 CYB561D2 VWCE IMPDH1 GPS2 IGFL2 USP40 NDRG4 RFX2 CLCNKB DEGS1 PRSS23 NCMAP TET1 LSM3 TNFRSF25 KHDRBS3 SLC7A10 PIM1 CTDSP2 SNIP1 DNM1 IGSF23 ELF5 HSPH1 NPNT TSPAN14 VIPR1 CA12 KLF11 CACNA2D3 HPN HSD3B1 CAVIN1 SCN9A UBXN10 PITPNM3 PNPLA1 ATP5MJ KIFBP ZNF114 FSD1 NT5E HTR1D EZR PPP1R1A ARL6IP5 IFI27 MPV17L PBX3 DYSF SP5 RIN2 SELENOP REEP5 MFSD1 GCNT1 NCF2 HPX NPTXR AMIGO1 APOA1 P2RY6 JADE1 SLC52A3 PERCC1 GMFG TMC5 PADI3 CYP7A1 TRPM4 VWA1 STAC3 RAB3D NRG1 SH2D3A GPR39 NHERF4 DRAXIN ENO2 DDIT4 LPO PLA2G4C DEFB1 MYBPC3 CCNB2 ANO10 GBP3 KLB MEMO1 TEX19 H2BC11 VWA7 DCBLD2 ANKMY1 CACNG6 C3orf52 OAS1 TCTA MTSS2 RBPMS2 LYVE1 C1R SLC13A5 TNNT1 ABCB11 PRSS56 EFHD1 ATP10A SH3BP2 FAM3B JAG2 MACROH2A2 TINAGL1 ZC3H6 SVIL BCL2A1 CFAP57 OASL NLGN2 SREBF1 BEX3 OSBPL10 SSTR3 EMP1 KLF3 CRLS1 ARHGEF17 SNX32 TCEA3 SETD7 CERS1 PCOLCE SDF2 S100A3 R3HDM2 UCN2 SEZ6L2 TSLIG3A AMPD3 LIN54 MRC2 PSPH LAMB3 CD163L1 MMP1 SLC6A4 SYT15B ST3GAL5 PEAR1 NAGK TNS4 DLEC1 VDR HES7 STC2 BLVRA AKAP12 RCN3 PAQR9 ATP2B3 SLC17A2 KDM6B CCND3 ALDH6A1 LAMA1 C11orf86 CDCP1 PLB1 ZNFX1 ZNF33B MOCS1 SPECC1 HS6ST3 ADCY3 SPRY4 TRH SLC22A9 FGB KCNJ15 AMN TNFRSF10D PLAUR ACOT11 DYDC2 PRSS51 KCTD14 CHAF1B CXCL1 ATOSB SMO KRT23 NIBAN3 PALM3 LIN28A PRR33 GAS6 FUT7 APBB1IP ARHGAP44 SERPING1 SORCS2 IL1R1 LPAR5 TPK1 ADH1B ADORA2B MORC4 SCARA3 ATXN2L MYO10 KCNF1 CPA4 ANXA3 KITLG MAB21L3 CLCNKA PPP1R14A ZC3H8 SEC14L2 GNLY HIPK2 EVA1C ALPL SLC16A6 BIK SLC12A8 H4C8 ADAM8 ZFYVE21 PDZK1 S100A11 KCTD10 HCRTR2 C21orf58 CD52 PLA2G2F CIDEC LOXL2 EFCAB12 BEAN1 CREB3L1 ZHX1 HLA-DPA1 LSP1 LIPH MMP19 MAT1A A1BG SLCO5A1 GDPD5 SORBS2 CD22 GFY FBLN5 FAM20C WFDC2 TTC39A COL17A1 CKM NEURL3 SYT11 FXYD5 KIF15 ATF4 LILRB4 EHD4 TMEM201 ISL2 PLA2G4F ASPH S100A5 MYO18B PCSK5 SERPINC1 USH1C ALPI SH3RF2 SERPINF1 TNFRSF11A HMGB2 TRIM74 SPIRE2 RHOV N4BP3 GNPDA1 SAMD14 GPR161 TMEM229B NR1D1 RNF169 FAT1 RIPOR3 RIPOR2 GNMT ATP5MC1 DIP2C CHDH HEG1 EFCAB11 PFKM TUBB2B HMGCS2 SLC25A12 LSM11 LCAT SIRAL2 PI3 JPT1 PAGE1 H2BC8 CYP19A1 CYP2F1 SPATA25 PFDN6 TLDC2 KCNN1 PER3 CELF2 MYOF MTMR11 FBN3 RENBP AASS PARVA TMEM151A MRPL33 LRIG3 SSX1 ENTPD8 FLT4 CACNG4 BMP4 LIPC OTOG C6orf141 PHOSPHO1 ANK1 PSCA PKD1 SLC2A5 NSF PRR20G CACNB3 H1-10 ZNF488 EMX1 GBX2 PAX6 ITIH4 FBLIM1 PTGFRN SLC9A3 LMO4 BMP6 PRTG FADS6 VNN1 PRF1 NBPF11 POMP ATP1B3 CD53 ATF3 OBSL1 GOLGA8A VAMP8 ARAP3 NR2F1 NRCAM RAD1 LIMK1 S100A16 RGS20 FAM163B COLEC11 NOS3 KCNE3 SLC26A9 FOXO3 TSSK6 HLA-DRB1 THRB PDE4DIP TM4SF4 TENM3 CD3D MPC1 TXNDC5 TXNL4B PAN2 CPT1C LARP6 CRP B3GALT6 IRAG1 FGF21 ERICH4 DPP4 LEF1 BGN PTAFR TINAG ANXA5 EGLN3 SLC38A3 ENDOD1 HOXA10 ATP13A2 LMNB1 KDELR3 FBXO31 RND1 SLC35E4 PLA2G5 B3GALT5 CFAP100 ITPKB VCAN ASPHD1 S1PR4 NFATC1 IGFN1 RASA3 SH2D5 PARP2 RAB24 TNFRSF8 IFNLR1 CRYBG2 CYP4F12 PDLIM3 ORAI2 JAK3 LOXL4 MSANTD1 SERPINA11 ATG9B SARS2 TMSB10 REG3A GPRC5A AGR2 AHNAK ZG16 CEBPA KLHL29 FASN FBLL1 VILL TRPV2 STX3 TSPAN17 KRT20 CYP39A1 NUAK1 KLF7 SLC7A1 PEG3 ENO3 SCN2B BNIP5 TMC2 TNFAIP2 CCDC163 SNCG TTYH1 KLF5 HEPH MFAP2 PNCK KCNMB3 EIF1 TSPAN11 SPATS2L MAGEC1 MMP14 AZGP1 TTC1 TRIM29 RBX1 ANKRD40CL TMPRSS2 PSMB7 ACTL8 FAM194C FMNL1 TMEM125 MDFI ADCY5 KLRC2 TUSC3 BMF ACSL5 CDH26 COTL1 PPM1J FKBP1A POLE4 FBXO17 MATN3 CARD11 SYSRN SLC2A1 SKA3 SNAI1 SLC30A10 NCKAP1L TERT CYP24A1 MYH7B PTPRH ONECUT2 THPO MBL2 PLIN1 CHAC1 SPP1 C6orf132 CCND1 AGTR1 PERP CD33 GRAP SCMH1 ZCCHC14 FOSL1 ASB4 HSD11B2 SH3TC1 HSPB7 SFT2D1 RAVER2 SSC5D TIMP4 TMCO6 CCNA2 MED30 AQP3 SARDH KIF18B ZC3HAV1 CUBN UGT1A3 FGF13 AMER1 FGL1 SPIB SP100 SH3TC2 ZNF395 H2BC21 ZFP69B NFATC4 SLC16A4 MDK RAB39B ELK3 TACC2 SPEG ZP2 MARCO AMIGO2 CD79A MAGEC3 KIF17 NR1I3 TP53I11 CEBPD GULP1 COX7B CTTNBP2NL S100A4 SH2B3 SIRPA CASP1 BACE2 CXCL8 GBP2 TRPV3 PFKFB3 IGF2 CYBRD1 SIAH2 AHSA1 NFKBIZ CDK5RAP3 LEFTY1 TUBB6 METRNL ALB CYP2B6 ITFG2 GPX8 C10orf90 GSDMA SCN5A C5 CYP11A1 H2BC4 GPC2 ATP2B4 GRID1 XPOT PIP4P2 ESR1 RRP36 MYO1G EBI3 MFSD2A PLA2G2C FLNC ATP5MK IQCN HCN2 CITED2 CDKN1B HEPACAM ZNF517 FAM209B C3orf18 PTPRJ SPOCK2 GTF2H2C NHLRC1 HADH TNFSF4 CDCA7 CEACAM18 ZNF16 TNFRSF21 ARHGDIG MEP1A SLC37A1 TAGLN2 ZNF362 ALOXE3 XRCC3 TMPRSS3 UCHL1 ZBTB4 TMEM92 SERTAD1 LMO2 SLC11A1 VSIG2 CYB5B SLC16A2 PNLIPRP2 CDC25C SUSD1 BMP2 CD44 ADH1A SNTB1 SLC24A1 FOXM1 ASAP2 SLC2A4RG TF KRTAP3-1 CSF1R BRD4 BIN1 CLDN2 CERS4 TUBB2A DIS3L MLEC ABCG5 APOC3 LYG2 TMEM79 WNT7B CAMK2B GARS1 BOD1 ERVV-2 TRIM7 ADAMTS4 APOL3 FBLN7 GRAMD2A ZFP36L2 SLC37A2 SERPINA3 ANKFN1 GALNT10 PXK CHD5 C1RL GTF3C6 KIAA1549L CPNE5 LGALS2 DAD1 RTL9 TUBB1 YBX2 ADM2 IL1RN ASNS HP MYO15B PLA2G6 CDCA8 ID3 CHST6 ANKRD1 DEPTOR GREB1 KLK7 WNT9A RASAL1 ADAMTSL4 FBLN2 ARHGAP33 NRTN NAT16 SIRT5 SACK1F ALS2CL MS4A10 CEBPG KRT15 PCK1 RASIP1 TIMM8B ALPG ZNF341 MMRN2 PTGR1 PSG9 DNAJB11 INHA GMEB2 SELENOS CHST13 BCAS1 NR1I2 GTPBP2 BATF KCNJ4 ZNF804A ABCC6 KLHDC7B SEC24D RFPL4A SLC1A4 RDH16 SAT1 LFNG ITIH3 FAM177A1 TMPRSS9 CLU CSTA PDP1 LRATD1 AARS1 COX19 TNNT3 ITGA5 H2BC5 KLHL33 PCNX2 CREBBP CENPU GPC6 PLCB2 VTN CCRL2 IRF2BP1 TNRC18 PRR15L C1orf116 B3GNT3 SRPX2 NAA11 FGD5 PLK1 GPR55 SIX5 TYROBP POLR3E EPHB6 PSMD2 PLAU FANCE ULK1 MAZ MVP SEC14L6 CDH17 NFATC2 KRT80 PLEKHB2 GABRA3 STING1 ZAP70 TUBA4A FOXN3 MGAT3 NCOA2 WFDC3 SLC39A14 GTF2IRD1 FAT2 WIPI1 BTN1A1 ZNF843 CAPN2 FBXO5 ANG SLC41A2 TAF13 AP4B1 LAMC2 PHGDH BICDL1 PROCR RIMKLA RAMP1 SLC43A1 SOX9 TAT ODAD1 FHL2 PYDC1 TMEM268 KRT19 TGFB1I1 SCN4B SERPINA7 CD59 MDM4 IRF2BP2 FOXK2 TSPAN10 MLXIPL TPO HCAR1 TET3 CCDC85C ANKRD52 GRAMD1B PHYHIPL HNF4G TP73 GDF7 MMP2 FRAT1 COL6A1 CCN2 CXCL3 DYNC1LI2 FGFR4 EPHB4 RNF141 SYTL3 TNNI2 JPH2 CYSTM1 SLC13A3 MAG TVP23B ARL4A SEM1 ZNF385A PREX1 CDH3 SCN1B G6PC1 LYZL4 ZNF543 ZNF628 CLDN4 SPINT2 SH3BGRL3 ARRB1 MUC3A RAB5B KLHL13 SECTM1 SLC2A3 CDX2 SLPI ATP7B FAM50A IQGAP1 YPEL2 MYC MED13L DSTN CKMT2 AFAP1L2 TRIM32 PCK2 NREP SPANXB1 MICAL1 ADI1 IL2RG SLC26A1 RNASEL TNFRSF1B LRRC59 NES IRF2BPL PRDX4 MAP2 SCML2 JDP2 TDO2 SMPD3 SLC7A2 ABCG8 MLKL PKD2L1 ACP5 HKDC1 TRIM50 BPIFB1 OVOL2 FRMD5 CST5 MYMX H2AC8 FAM110B MOSPD1 PAH ADGRB2 CDKN2B CEMIP2 GFUS HAMP CD109 SCUBE1 PABPC1L HDAC5 CHRD HILPDA COX7A2 SYPL2 FMO3 TSPAN18 ZNF185 NEURL2 APH1B MUC17 LCK NAT8 GLIPR1 UBE2E2 TPM1 APOL1 LCN1 PIF1 PCED1B OAS3 MAIP1 ZNF497 NPR1 TTC22 USB1 CAPN9 STMN3 UGT2B4 RRAS FILIP1L IGFBP6 SPNS3 SLC45A1 LRRC66 SLC7A8 SHISA4 PTP4A3 CCDC27 FBXL14 HHIPL2 ATOH8 SHC2 MECOM SOHLH1 PADI2 ARHGDIB FOXQ1 SIK2 S100A13 FHDC1 GPAT3 RBP1 TGFBR2 STARD8 CLPB FAM153A SUSD2 TEP1 ARHGAP40 ARLN UNC5B PRNP REXO2 RGMA ITGA2 CCND2 CROCC2 C11orf21 CCL26 CTXND1 SMTNL2 NLRP1 DOT1L C2 SLAIN1 CTTN CRYAB ZFHX3 PIK3R5 MTSS1 ENPP3 ACSM2B TFR2 CYP51A1 CPA5 CRABP2 MMP7 DBP IL23R SULT2B1 MAP1B IDS LYPD3 CHRNA1 FST C5AR2 TIMM9 TMEM86B PLXNA2 RASD1 PRDX1 BCAM CRLF2 MPP3 TMEM59L AIF1 HAL SEC14L4 LRRC8D CDH1 ZG16B ARHGAP23 CHPF2 DLX2 CA4 TUBAL3 SLC3A2 APEX2 ZNF783 TUBA1A GEMIN7 GSE1 CAPN5 TNN DBH SLC15A1 ESAM HMCN2 KREMEN1 CCNB1IP1 CRACDL CHCHD1 HSPB8 MTTP WSB2 ADAMTS7 CYP1A1 OPRL1 KCNN4 GCK CFAP251 SEMA5B MTCL1 MYCL GUCY2C POU2F2 CLEC11A NCS1 TPSAB1 ANKRD34A SLC17A7 MARCHF3 NGFR H1-2 PLEKHO1 RRAD COL11A2 TSPAN5 LDLR AKR1B1 DCAF8L1 HIC2 HS3ST3B1 H2AC6 CYTH4 TGM5 KNG1 MIXL1 SEC61B GDF11 SERPINE2 GPAM CHADL SOBP PIM3 ACSM5 PSTPIP2 E2F4 GNAT1 CSDC2 SLC25A33 APOA5 ZNRF1 MAGEA10 OR2I1 CTXN1 PSRC1 CFB BLTP3A SYNPO2L PFKP OSBPL5 DPYSL2

Column: ijmsv22p4085s2.xlsx-Table_S9-Unnamed_13
Genes (2004): NXPE3 DCAF8L2 RASA3 CES3 TTC22 PSG9 CXCL1 LEF1 FAT4 HCN2 UBE2E2 BNIP3 ESAM ELOVL1 VWCE CD8B C8B ATP6V1G1 CXCL8 CDKN2B GNMT ELAPOR1 PLD6 TDO2 SPRED3 HEG1 B4GALNT4 KCNF1 DSTN NHERF4 BMP4 KHDRBS3 SYSRN SEC61B NRCAM GNAT1 SOHLH1 IL2RG BHMT ACSM2B SLC7A8 FAM222B ZNF543 KRT23 DTNA MLKL MSX1 LRRC8D WNT9B ABCA4 DIS3L PDE2A SDC3 SLC52A3 SHROOM1 SARDH RASAL3 GNA15 BCAS1 ITGA5 FZD5 FGL1 TINAGL1 SARS2 OPRL1 SMAD6 SLC6A19 ADAMTS9 PNP TRPM4 METRNL SLC1A5 CTH LIN54 G6PC1 CDR2L GFI1 MECOM PLA2G5 CYP11A1 ADAM9 OBSCN TMPRSS9 KLF7 AKR1D1 FBXO41 TMC5 DPYSL2 C21orf58 SCARA3 PABPC1L PCED1B RPS27L SKA3 AXIN1 ANKRD40CL SLAIN1 TINAG CRKL CD59 HKDC1 H2BC5 SLC2A3 ZNF853 RXRA SIGLEC9 C5 PASD1 SP5 BOD1 ABCC8 NAT16 OVOL2 POU2AF3 PDPK1 CDT1 SCN9A ATP6V0D1 ZNF488 PSAT1 PLK2 GPR137B PFKM SEMA5B ADCY5 BLVRA KRT6B PALM3 KCTD14 KIF18B GDF11 TET3 DES RGS9 BHMT2 GMFG SLC4A3 SLC29A4 CYP24A1 TMOD1 H3C10 CRACDL SLC17A2 TMEM229B CERS5 DNAH3 CD79A LOC101059915 MYH16 NPTXR CARD6 CRYBG2 FRMD5 HUNK YPEL2 C3orf18 IZUMO1R MYBPHL GPR132 SFI1 LCN2 B4GALNT2 MLPH MIXL1 SVIL HES7 ARL6IP5 GRIN1 SPNS2 VIPR1 MMP2 EEF1A2 RAC2 CDC42EP5 CD82 ODAD1 PRXL2A MTMR11 FOSL1 IGF2 PPM1J NKPD1 S100A2 PADI2 TMSB10 IMPDH1 TKFC RASD1 CDA TNFSF9 TXNDC12 SOX9 ANO10 SLC16A4 HMGCS2 SELENOS ZG16 MYOF MS4A10 CDX2 CLEC11A SLAMF9 COX7A2 MUC20 LAMA3 OTOG GATA4 A1BG TP73 CYP3A7 COL6A2 COL26A1 MROH8 GAS2 BEAN1 GPSM3 KLHL33 NLRP1 HOXA10 APOA1 TSPAN5 FANCE H1-2 RGS20 PKD1 C6orf132 SLC25A33 NEURL3 IRF2BP2 ATP2B3 MDK PLB1 SGPP1 GLRX PCOLCE2 PON3 MID1IP1 PLA2G4D FETUB HS3ST3B1 KIFBP HAL FLNC ZP2 AFAP1L2 CDH1 ZFYVE21 ARHGEF10L SLC41A2 RDH16 ZNF16 LPO KNG1 PER2 FAT1 KRT12 AMIGO2 CHD5 CACNA1G SERPINB8 EDARADD SLC12A8 CFB PARP2 KDELR3 TPK1 FOLR1 INHBB ZNF512B COLEC11 CRABP2 NAT8 SSC5D SORCS2 MLLT11 NR3C1 KLF9 INO80C TMEM201 KREMEN1 TRIM54 CTXND1 IDS SDF2 DUOXA1 DUSP4 MUC2 SIAH2 CCDC87 PLK1 PCDH1 BCAM TWSG1 SSTR5 CALHM2 PBX1 NABP1 RCOR2 TPM1 TSPAN17 VWA1 FOXM1 PHEX ABCG8 CAPN5 RAMP2 NCF4 SLC6A9 MYO1F ANKRD34A BGN SKI NFATC4 PSMD2 DPP4 SFT2D1 STING1 RNF169 SLC43A1 UGT1A6 SUSD1 PAX6 ARHGDIB ZNF331 EPS8L3 COL27A1 PLP1 PALD1 TMPRSS2 LAIR1 NCF2 PTGIR CD33 TGFBR2 GPAT3 ZBTB4 RAVER2 CFAP57 CST1 BRICD5 GLIPR1 DGKG PPP1R1A ANTXR2 DBN1 HOMER2 CDCA8 ZCCHC2 HEPACAM EPHB4 H2BC12 SLC15A1 ZNF395 SCN1A HPX TVP23B NAA11 LRRN4 PDLIM3 ANGPTL8 BMP6 CTDSP2 ALS2CL NEURL1B ANKRD42 RIMBP2 FOXK2 CYP39A1 SLC26A9 CYP7A1 DYNC1LI2 MEP1A KIF15 ARHGEF17 TGFB1I1 HSPA1A CDH3 ZC3H8 SLC22A7 FOXQ1 CDCP1 GLIPR2 OBSL1 MYCL PAM PON2 UGT1A3 CAPN9 ONECUT3 NEXN SEL1L3 TFR2 TSPAN18 H2AC6 CDCA7 TTYH1 CD4 FRAT1 NRTN ARHGAP33 GLUD1 GPR31 TMC2 ZNF185 ITGA10 CSF1R PIAS3 DGKA CDKN2A SOWAHB COLGALT2 SLC39A14 PITPNC1 SNIP1 TREH GPRC5A CES5A PIGR BRD4 IL1RAP PRSS56 CYP21A2 FKBP1A DDIT3 ENTPD8 IL32 PRRG2 SIRT5 PAQR5 ADM2 COL9A3 DDT CRLF2 PIK3R5 VILL SH3RF1 CORO2B RGMA GNLY RRAD MBL2 MYO18B ITGBL1 PLIN1 MUC17 KDM6B SCN4B ZCCHC14 HHIPL2 TRIM21 NEB CAP1 HSPB7 TAGLN3 RARG SP100 IGFBP2 TUBB6 ZNF496 SSX1 EOMES RPP25 CASP1 MEI1 KLHDC7B PERP BLACAT1 DNAH10 EGLN3 ITGA2 IRF2BPL TIMP1 HLA-DPB1 SLC13A3 KCNMB3 ABCC6 TP53I11 CRYAB MMP19 SLC24A1 PCOLCE TUBA4B SLFN5 GUCY2C TBL1X DCBLD2 KRT74 FRMD3 ACSM2A NDUFB3 SLCO4C1 LRRC66 PKIB CHAF1B POMP SPMIP3 PAQR9 COL6A3 SPP1 MNT FSTL4 FASN KANK1 AKR1E2 CD3D SETD7 MAMDC4 TEF CD5 ETS1 CKMT1B GRHL1 SH3BGRL3 LOXL2 RND1 SLC2A9 ATG9B ARL11 SNORC CHPF2 ALPG ZNF362 CXCL5 PEG3 SLC2A1 SYTL3 AMIGO1 SLC26A1 CLIC1 USP40 HAS3 CRLF1 ANKFN1 INPP1 C3orf52 PERCC1 MPC1 ACSL5 TMEM121 SELENOK SLIRP OAS3 FBLL1 TTC39A NR2F6 ZNFX1 ISL2 PNMA5 MAP1B FAM20C CDKN1A FXYD5 SPANXB1 PTGFRN PRRC2B PHKA2 TFAP4 FSCN2 ASB2 TFF2 FHL2 PTGS1 BNIP5 KANK4 DEPP1 CPN1 EPN3 C1orf116 CEBPA SOCS3 VDR SLPI SPATS2L MYBPH PKD2L1 TNNI2 LRATD1 SEMA5A ALPK2 SIRPA SLC4A11 ZFP41 LAMTOR5 TNS4 BFSP1 SLC7A5 PRR22 LY96 H1-10 SPTLC3 IGFALS ITIH1 NGFR KIF17 AJUBA NRG1 TSPAN1 ANO2 APH1B PIP4P2 FBLN5 MARS1 DAD1 CDC25C CCDC27 FNDC11 PRDX1 TRNP1 MISP APOC3 GFAP FLT4 YKT6 LFNG PFKFB3 S100A4 RIMKLA AMER1 ZG16B CSF3R PDLIM5 SLC2A4RG IFI27L2 ANKRD1 LRTM2 GBP3 MAPK11 IFI27 C2 SPATA25 CYP2B6 COL17A1 PHGDH ITIH5 SLC2A5 CD52 C20orf96 CHD9NB VSIG2 USB1 ADAMTS4 MPZL2 CYP1A1 SLC35E4 F7 DAPK1 N4BP2 SH3RF2 COTL1 PLA2G2C TEX19 FABP1 KCNK3 S100A3 CFAP100 FLNA GUCA2A IGFN1 AGXT SLC3A2 TSSK6 VWA7 PTGR1 ANXA2R GPT2 HNF4G CEBPG TNFRSF21 NR1H4 PCSK5 CEMIP2 RBX1 PRR15L LAMA1 SH2B3 C4B HSPA12A EMP1 CRTC3 RAB3B GRHL3 TRIM50 SLC7A10 FRMD4A SERPINA3 KLF11 GOLGA7B RBP2 PKM ESRP1 MMP7 CCND1 ST3GAL5 KNDC1 ALOXE3 SV2A C9orf78 EMP3 PRSS23 FSD1 JAK3 DLEC1 TRIM7 SERPINA7 ABLIM3 KCNQ2 SMO ITIH4 CASKIN1 MMP14 LIPC ATF4 OR2I1 COL6A1 GADD45B OSBPL5 C10orf90 NRP1 SSTR3 CHST6 LIMCH1 PI3 CARD11 RFPL4A TGM5 NUDT3 HMCN2 JPT1 HTR1D KLRC2 CCNJL ZNF341 SPIB MICAL1 APOL1 CTSL RAP1GAP2 KITLG DHCR24 MAP1A ATP7B DRC10 LSM3 CCDC9B CD53 KISS1R PRELID3A CD109 PDZK1 DUSP16 S100A13 MAGEC1 CD63 NOS3 C11orf86 PSTPIP2 KLF5 NEURL2 TUBB2A SLC16A6 MSH5 IRX3 GPC2 HILPDA TSC22D3 CLDN1 CREBBP BRD3 TSLIG3A PAH NOS2 OSBPL10 NLRP2 FAM177A1 FOLR3 ZNF48 NUPR1 KRT37 RHOV YBX2 SLC30A7 ACSM3 ANG ACOT9 OAS2 SEC14L4 STX1B DYNLT3 ATP2A3 EGFL7 MFAP2 SQOR AK5 AVPI1 MLXIPL CDKN1B MAGEA4 PJA1 CRLS1 TBXA2R HSPH1 CEP95 UCHL1 PCK1 PARVA ERVV-2 ERN1 TSPAN15 NCMAP ERVH48-1 TSPO2 TMEM125 A4GALT CALY CELSR1 RELN C1RL DYDC2 TNFRSF10D MFSD1 PSPH ADGRE1 ADAMTS16 CYP51A1 BCL2A1 DDIT4 ALB BTN1A1 CKM PALMD LSM11 GPR161 FBN3 CROCC2 AKR1B10 GPAM HGFAC HLA-DRB5 SULT2B1 WFDC2 RBIS HOXD1 CAVIN1 UBXN10 CDC20 HMX3 TNFSF4 PHLDA2 CD14 CHCHD1 ARRB1 SMPD3 RASGRP2 MAG CD300C TAGLN2 SPECC1 ADAP2 VAMP8 MTSS1 TIE1 PHYH CD93 ACOT11 TMCO6 EFHD1 CPNE6 ADH1A ARHGAP44 TNFRSF1B CAPN2 SLC25A12 KLK7 TLDC2 FHAD1 MNX1 HARS1 OSTF1 RHBG SLC7A7 SFN HPR GCNT3 CIDEC C12orf75 MAIP1 SPINK1 NXPH3 PREX1 TMEM268 ATP5MK FMNL1 ZNF783 POGLUT2 STX3 QPCT FUT1 LRRC59 MAT1A ADH4 CEMIP GOLGA8A TNNT1 HIPK2 VSIR RIN2 ATG16L1 SLC9A7 TMEM40 PPP1R18 STARD8 SPNS3 EMX1 MYC CHRNA1 DOT1L SERTAD1 MGST3 SOCS2 ADAMTSL5 NAGK SMTNL2 LTB KMT5C POU2F2 TMEM8B ADAM8 S100A6 MMP11 PATZ1 TIMM9 CPNE7 NCOA2 TUBB2B PLA2G4F PPP1R14A EYS UGT1A1 RAI1 NPAS1 DYNLL1 APOH HNF4A KCNJ11 ADH1B ITGA3 USH1C SFRP4 SASH3 RAB3A PNPLA3 ULK1 FADS6 MARCO TCN2 MAGEC2 H2BC8 DCUN1D3 LMO4 MILR1 ENKUR TECTB TAFA5 PLAUR CD177 EPHB6 MRPL33 TNFAIP2 RAB24 TUSC3 ATXN2L LTBP1 CYP2F1 JDP2 RALB ALDH6A1 H2AC8 SLC22A9 GCK STMN3 CCND3 ZBED3 GPX8 PLA2G4C C4A CPA4 TIMP3 MYLK2 CEBPD BMF XRCC3 ELF5 ATL3 GNPDA1 ATOH8 OXCT2 MARCHF3 GNG12 C8A PLEKHA7 CFAP263 BACE2 RAB5B SLC4A1 LCTL PSCA ENO2 TRIM72 ENPP3 RABL2B RAB3D AP1S1 GRAP LINGO1 PNCK SSBP1 GALNT10 SDC2 SCN5A HS6ST3 S100A9 DEFB1 MOSPD1 ADAMTSL4 LIMK1 SGCB FBLN7 CBX4 ABCA13 SLC66A3 DKK4 LMO2 PRDM9 TRPV2 SRPX2 AHSA1 NFATC1 PSMB7 FHDC1 MAGEA3 EPHB2 CABLES2 GREB1 ATP5MJ GAL3ST4 MAGEA10 SPIRE2 ABCG5 AP1S3 SEC14L2 PPP1R1B MAGEC3 SREBF1 LRRTM4 NR1I3 TPRG1L ZNF276 F2RL1 PPIC H2BC11 TMEM63C TRIM29 KLHL13 NES FIBCD1 PLA2G2F DLX1 AOC3 BEX3 RASIP1 CYB561D2 MYH7B KLK6 IQCN NT5E TIMM8B PGC CXCL2 PHC1 DNAJB11 SH2D3A PACS1 MYO1G SLC1A4 SPATA12 EGFLAM TACC2 GSDMA ADH6 CACNG4 SUSD2 HP CAPN8 IFNLR1 GPR20 PRF1 TAF13 MAGEB6B GRAMD2A MYH6 KLK1 AQP3 SERPINF2 DLX2 OCIAD2 EREG GCNT1 FUT7 FGB NBDY SERPINA5 SNX32 CUBN NCALD CLCNKB C6orf141 SACK1F TNFRSF11A GPR55 P2RX5 HSPA1B FPR3 OASL PKMYT1 DUSP5 ACVRL1 C1S ADAM23 CABYR OXER1 IRS1 IL18 TNNT3 SLC9A3 TM4SF1 CCND2 CTXN1 PLCB2 PFDN6 EHD2 JCAD CBARP CYP8B1 LARP6 SEC31B LMNB1 CNN2 MMRN2 CCDC163 GPR39 SEM1 SNAI1 AXL S100A10 CD44 MUTYH DAB2 SH3TC1 TCTA TYROBP CCDC85C ITGAV TLE1 SEZ6L2 MYEOV COL11A2 SLC6A6 TOX3 RNF144A CDH16 ZC3HAV1 PITPNM3 RAPGEF3 SYNPO2L PLPP2 RCN3 VSX1 PTP4A3 LCAT BSN RAB31 LGALS2 CREB3L3 XPOT CYB561 TNFRSF8 SPOCK2 ACTL8 MTHFD2 SFXN3 RHOD RENBP NSD2 FMN1 CCRL2 ZAP70 FUT8 P2RX7 KCNE3 SDR39U1 HDAC5 DEGS1 MDFI TTC9 CBS TRIM74 TMEM165 SLA2 NPIPA1 SP140 SIK2 EFCAB11 MUC5B CPNE5 CARS1 CYP2S1 ACSBG1 PPP1R14D MYO15B HCRTR2 CA5A PDE4D NLRP7 SORBS2 REG3A BTG1 HOXD4 NUAK1 SLC7A1 ADORA2B AASS ZFP69B FBXO17 SLC16A2 APEX2 VNN1 SOX4 TMEM79 AVPR2 C1R TRPV3 SLC38A3 RAPSN EZR SAMD11 ENO3 KRT19 CD3E CTTN SCN2B CELF2 TFF1 RRAS DBH CHMP4B SLC13A5 VCL GSDME ZFP36L2 COX19 NDC80 COX7B CSKMT TOM1L2 PHOSPHO1 REXO5 SPINT2 CRP APOA5 PRR5L ARAP3 MPP3 VTN FAT2 RBPMS2 RARRES2 ADH1C CYB5B DNM1 L1CAM PHYHIPL SERPINA6 SYPL2 ZHX1 MANF IGSF23 AMN PLXNA2 CACNA2D4 HLF BATF EPO ROBO4 KRT15 RNF141 RAMP1 SUN2 LCN1 POLE4 ATP10A TPSAB1 CENPU PDE9A FGF21 SMIM9 SH2D5 TUBA4A CAPN11 MTSS2 LY6D FBXL14 HES2 HADH SPRY4 DMKN USP18 TMEM86B AKNA LIPH PTPRJ HEPH PLAC8 SAT1 RHOC ANKRD52 HPN SNCG MYMX HAP1 NFE2L3 RAB7B ZCCHC8 MCM2 APOA4 TERT SPEG CACNG6 FBXO31 ZFHX3 ANKMY1 EVA1C DUSP9 TXNDC5 LYVE1 APOL2 ADI1 EDN1 RAD54L MAPK8IP3 TMC8 TCEA3 BPIFA2 ADCY7 FBLIM1 AGTR1 SERPINC1 FAM153A C2orf72 B3GNT5 RASAL1 IGFBP1 COL5A1 CILP MS4A15 SLC39A8 FOXN3 BPIFB1 FAM209B MSANTD1 NR1D1 MASP1 SECTM1 DBP ACSM5 PDE4DIP LDAF1 SIX5 CDK5RAP3 SPINT1 LAMC2 ATOSB FAM3B TIMP2 TIMP4 ELK3 RBP1 CPA5 NSF TPO SLC30A10 ATP1B3 RAB39B PIF1 GPR3 GABRA3 DRC7 CKMT2 MTCL1 TET1 ERF ZNRF1 TMEM59L LIF CLTB LAYN PYDC1 SERPINA11 AREG BRCA1 DRC12 BICDL1 MAPRE3 CXCL3 CD22 STC2 KCNC4 ALPI APBB1 B3GNT3 CCL22 CEACAM1 KLF3 GMEB2 SERPINB2 LMAN1 PAGE1 KCTD10 WSB2 MYBPC3 IRF2BP1 AIF1 ASAP2 DGKB GPR17 TTC1 CLRN3 ATP13A2 CTHRC1 SHC2 PLA2G6 ZBTB12 RNASEL SH3TC2 MUC13 CHAC1 HLA-DPA1 TENM3 TEP1 SBSN APBB1IP PDLIM7 ELFN1 AP4B1 GTF3C6 FBXO5 CD9 C5AR2 SOAT2 ARL4A PER3 MCTP1 GJB5 PAEP IL23R HIC2 LAPTM5 KCNN1 MAB21L3 LILRB4 SLC17A7 JPH2 TNFRSF25 MACROH2A2 IL11 MAZ TREML2 PEG10 CERS1 PADI3 MUC3A SLC45A1 GFUS NYNRIN TXNL4B PRSS55 SLCO5A1 FILIP1L C1QTNF1 CHST13 UNC5B S100A11 NFKBIZ PSRC1 AZGP1 CD163L1 HPSE OBP2A NFIL3 FADS3 TNN PIM3 CLDN4 ASB4 TRANK1 HRH2 MAP2 CYP19A1 ANXA6 TFF3 PTP4A1 MCEMP1 HK1 TSPAN11 MEAK7 TFDP2 OTUB2 GAS6 APOL3 NR2F1 APOD S1PR4 SDCBP2 PLA2G2D NTSR1 B3GALT5 RRAGD NAV3 ATF3 CSDC2 CLDN6 MED30 PRR33 EFCAB12 GTF2H2C DLK1 SYNPO CHADL HECTD3 YARS1 JADE1 SYTL2 PROCR TPM4 SLC34A2 MDM4 SDK2 LDLR SIRAL2 CEACAM18 LPAR5 ECM1 ARHGAP23 SNTB1 HSD3B1 UCN2 KCNH2 SCN1B CACNB3 RYR2 LGALS9 ASCL5 ATP6V0E1 ARF4 CEBPB ANXA3 FOXO3 MAGEB2 PBX3 TFPI2 ZNF710 SRL E2F4 STAC3 CLDN14 CD58 PRNP CLDN2 RND2 TAT ATP2B4 IQGAP1 TNRC18 TF HSPB8 TMT1B ZC3H6 NHLRC1 IL1RN R3HDM2 ESR1 N4BP3 DLX3 MYO10 EPB41L1 GNA12 MEMO1 IYD MST1 H2BC4 CAMK2B LYZL4 MATK NADK2 SOX18 CLDN15 TRH ONECUT1 TOR3A B3GNT7 CDO1 C11orf21 ZNF114 TUBA1A PEAR1 NPR1 DENND3 ITFG2 CLU ZNF319 LCK VSIG4 PTPN7 NDRG4 ITPR3 PTCH1 GULP1 VCAN MTG1 SRXN1 ST6GALNAC1 REXO2 PCNX2 SLC7A6 IGFL2 ULK4 AARS1 COL4A1 P2RY6 CDH26 ERICH4 NODAL HLA-DRB1 MEGF6 IQGAP3 CCBE1 ERMAP VEGFA PRTG GPS2 CDC42EP1 EBI3 MATN3 FABP6 ONECUT2 PRDX4 SERPING1 RAD1 CDH17 SEC14L6 PLEKHO1 MTTP EGR1 CTTNBP2NL FAM194C PLEKHB2 NPNT KLF15 INPP5J IGFBP6 PXK ATP5MC1 REEP5 CYTH4 CYP4F12 FAM20A FAM110B INHA BLTP3A LSP1 PNLIPRP2 NCS1 THRB ADGRB2 PLLP SLC7A2 MLEC ANXA5 TUBE1 CA12 BIK EHD4 NOP9 MFSD2A ZNF843 DRAXIN RASSF1 FST CHDH NNMT HAAO CCNA2 TESK2 TNFSF15 KIAA0040 ATRNL1 GBP2 ORAI2 GBX2 PAN2 TM4SF4 CREB5 CCNB1IP1 DYNLT1 KIAA1549L RASSF2 LRRC75B GRID1 TMEM255B MPP1 ZNF628 ACP5 CD81 NCKAP1L ZFPM1 NBPF11 KIF22 WIPI1 SLC37A1 APOBR SLC39A5 B3GALT6 MICAL2 WFDC3 AKAP12 BCL6 PCSK9 ZNF497 NLGN2 HCAR1 PARD3B ORM1 TENT5B UNC13A ENDOD1 AHNAK ARHGAP40 MMP3 VASN PPM1L SNRPN EFNA1 VENTX ASNS MEF2B OPTN CCNO SNN PDCD1 GPC6 LIN28A IL2RB CALM1 SYT15B PLCD3 NR1I2 GEMIN7 RBMS2 ZNF33B MRC2 KLHL29 ITPKB SCML2 WNT7B CLCNKA ALPL S100A5 LEFTY1 TRIB3 MTHFS THEMIS2 PCIF1 PLAU TSPAN10 TTR SLC11A1 RIPK3 GSE1 CST5 PROSER2 CCN2 AKR1B1 TMPRSS3 HDAC9 ZNF517 FAM163B MMP1 CFAP251 FMO3 SYT13 GRAMD1B RYR1 MOCS1 CHI3L1 GDPD5 CTSE GARS1 MYO1A LYPD3 NRL SAMD14 FGG NREP F12 KRTAP3-1 RTL9 SYT15 JAG2 EXOC3L4 CYP17A1 LGALS1 CADM4 FGFR4 IRAG1 THPO P2RY4 NPIPA9 FGF13 HR MGAT3 MVP SHISA4 CCL26 CLPB IGFBP7 MUC5AC GFRA3 GIP EZH2 RRP36 KIF1A PRKAB2 ADAM19 TUBAL3 CSTA MAGEA6 PRSS51 TSPAN32 GOLGA8B FAM50A SLC37A2 SLC19A1 KCNN4 PTPRH DYSF CHRD CITED2 EIF1 GDAP1L1 CERS4 KCNJ4 HRCT1 DCAF8L1 ASPH CPT1C RFX2 S100A16 FGA FBLN2 CD244 LAMB3 PRR20G AGR2 AMPD3 UGT1A9 TSPAN14 OVOL1 LEAP2 ADCY9 MSLN ZNF385A ADAMTS7 HAMP PLA2G2A DAZAP2 DNAJB1 CACNA2D3 ASPHD1 RAB25 NFATC2 PDLIM4 PCYT1B SYP CREB3L1 ZC3H12D MVB12B MYO7B LRIG3 RIPOR2 ADGRD1 PNPLA1 TMEM92 IGSF3 PSMB1 NIBAN3 SEC24D ARLN CCNB2 ZFX CYBRD1 LGALS3 NLRP12 LYG2 SH3BP2 PCK2 LOXL4 PIM1 SYT11 ARHGDIG COL18A1 SLC34A3 PGLYRP2 CYSTM1 SPN ANK1 TUBB1 SYNE3 KRT80 GDA KRT7 ALDH1L1 WNT9A AHNAK2 PTAFR LRIG1 PFKP PER1 GTF2IRD1 MED13L RIPPLY3 TNNI3 PTPRT INHBE LIMS2 CA4 POLR3E GDF7 SCUBE1 KRT20 MT1A KLB S100A14 H2BC21 KCNK15 GGT5 ZNF804A CASS4 UGT2B4 MORC4 TRIM32 ACP7 SLC6A13 SELENOP ITIH3 HEXD HMGB2 PDP1 GFY CATSPER1 BMP2 KCNJ15 ADCY3 ID3 SCMH1 FGD5 CKAP2L MXRA7 SLC6A4 KCNK6 RIPOR3 SLC51B HSD11B2 SOBP ABRACL SERPINE2 DIP2C RUMY1 LAIR2 GJC3 KCND3 PBX4 H4C8 MPV17L SERPINF1 OAS1 GTPBP2 BIN1 SLC61A1 IL1R1 SP6 DEPTOR ABCB11 A1CF SMPDL3B TMEM151A
